Paper: PMC5453380
Source: Rummagene, which extracts columns of genes from supplementary tables. Genes are given as human symbols even where the study used another organism, and not in the table's order.

Column: v2.xml-Table_1-NR_nomenclature
Genes (48): AR, ESR1, ESR2, ESRRA, ESRRB, ESRRG, HNF4A, HNF4G, NR0B1, NR0B2, NR1D1, NR1D2, NR1H2, NR1H3, NR1H4, NR1I2, NR1I3, NR2C1, NR2C2, NR2E1, NR2E3, NR2F1, NR2F2, NR2F6, NR3C1, NR3C2, NR4A1, NR4A2, NR4A3, NR5A1, NR5A2, NR6A1, PGR, PPARA, PPARD, PPARG, RARA, RARB, RARG, RORA, RORB, RORC, RXRA, RXRB, RXRG, THRA, THRB, VDR

Column: v2.xml-Table_2-NR_nomenclatu_re
Genes (19): AR, ESR1, ESRRA, ESRRG, NR1D1, NR1H2, NR1H3, NR3C1, NR4A1, NR4A2, NR4A3, PPARA, PPARD, PPARG, RORA, RORC, RXRG, THRA, VDR
